Paper: PMC4263466
Source: Rummagene, which extracts columns of genes from supplementary tables. Genes are given as human symbols even where the study used another organism, and not in the table's order.

Column: pone.0114763.s001.docx-5-Gene_Name
Caption: The overall processes of genome assembly and gene prediction results are shown in **Figure S1 in S1 File**  Supporting figures and tables. Figure S1. Overall process of genome assembly and gene prediction. Table S1. List of GeneBank ID, Location and Type of 75 individuals used in phylogenomic analysis. Table S2. The result summary of Modeltest using 56 models from PAUP. Figure S2. An overview of the phylogenetic analysis process. Table S3. The result summary of read mapping using Bowtie2. Figure S3. Insert size distributions of 5 KNC samples. Figure S4. Distribution of known and novel SNVs in each chromosome. Table S4. The result summary of variant calling using GATK. Figure S5. Ratio of breed specific SNV and the proportion of each breed in breed specific SNVs. Figure S6. Ratio of breed specific InDel and the proportion of each breed in breed specific InDels. Figure S7. Ratio of the number of chromosomal variants to the total number of variant. Figure S8. Ratio of each variant location in three variant types (SNP, InDel and CNV). Table S5. The list of synonymous and non-synonymous variants in common genes of highly variable regions. Table S6. The result summary of Korean Native Chicken genome assembly using IDBA_UD. Table S7. The result summary of remapping unaligned reads to assembled genome using bowtie2. Figure S9. Neighbor joining tree of 75 samples used in this analysis.(DOCX)  Click here for additional data file
Genes (15): ANXA11, BMS1, CCDC61, CSGALNACT2, DNAJC9, ECD, FAM149B1, IMP4, IPMK, PCDH15, RASGEF1A, RET, TFAM, UBE2D1, VPS8
